Gene lists read by software from the paper's tables and supplementary files (Rummagene). Names were converted to human gene symbols, whatever the organism studied; row order is not kept.

Genes (14): ABCG2, ALDH1A1, BMI1, CD24, CD34, CD44, CDH1, CDK19, CTNNA1, EPCAM, GAPDH, HES1, HPRT1, SDHA
Column: 41420_2024_1858_MOESM1_ESM.pdf-0-Gene

Paper: PMC10869724
